Source: Rummagene, which extracts columns of genes from supplementary tables. Genes are given as human symbols even where the study used another organism, and not in the table's order.

Genes (1682): MRPL23, PABPC4, PITPNB, CRNKL1, EBP, RPRD1A, NMT1, DDX28, SARS2, SDHB, H2AX, IQCN, GSTP1, RBM15, CPSF1, ISG20L2, NCBP3, SNRNP70, EED, U2SURP, RTRAF, BPI, PAICS, RPL10A, TAF15, COX6B1, TSPYL1, HAX1, MKRN2, DAD1, ABCF3, RBMS1, TUBB, PA2G4, SEC13, RPLP1, NOP58, EEF1G, ZNF598, XRN2, CTSD, IDH3G, SYF2, SERBP1, VPS4A, VDAC3, PYGM, RPS27L, BTF3, PPRC1, RBMX, CCDC80, SLC3A2, PPIE, RPS6, DNAJA1, PUS1, FAU, PRDX1, DDX1, DYNC1LI1, MDH2, MRPL41, EXOSC10, TSLIG3B, PTCD3, ZNF438, SUMO2, ATP6V1H, EWSR1, KPRP, TUBB4A, BAX, SUPT5H, TFRC, RPL23, POLRMT, IK, GLUD1, MRPS26, EHMT1, FARP1, SLC13A4, ARF1, RAD21, NIFK, SPATS2L, NFX1, ERLIN1, USP10, CISD1, GAR1, HMGB1, SDC4, MRPS2, COQ8A, RPL34, NASP, PSMD3, BUD13, CPEB3, PNN, SRPRA, PPIF, AFG2A, RPS20, UTP4, CCT4, EBNA1BP2, MSN, SUMO1, HTRA2, ZNF106, CDK1, UQCRC1, ZC3H18, AIFM1, HADHB, MRPS23, WDR18, VAMP3, GART, MTERF3, VAPB, RPS21, CPD, EIF3L, RBBP5, CSTF2T, STIP1, SSR1, MOV10, PFN1, WDR43, HNRNPA0, HSPA4, NAP1L1, DDX17, AGO4, BST2, HMCES, NDUFB3, RABIF, CALR, DDX42, NLRP13, NOB1, PURB, SMC1A, TNIP1, VARS1, RANGAP1, USP33, ELAVL1, SEC22B, TCOF1, MRPL57, SRSF11, HMOX2, RPL18A, PPP1CB, BAZ2A, ZC3H7A, SMARCA2, ATP5PD, SRSF7, RBPMS2, GLE1, POLR2E, ZCCHC7, TUBA1C, NSD2, PDLIM5, RAB11A, NOP10, TMEM33, SF1, HLA-A, HNRNPF, BZW1, PHAX, SPATS2, PUM1, PRDX2, LSM5, CCDC59, YJU2B, KHDRBS3, C1QBP, NDUFS1, LETM1, UQCRH, HLTF, M6PR, PARP1, PCYT2, ALDOC, RBM12, MAK16, H1-5, KYAT3, PFAS, HDLBP, MEPCE, LSM2, HSPH1, NDUFV2, CDC27, DNAJC8, RBBP4, ANKHD1, PTDSS1, COPE, TRMT1L, RRP15, ARL6IP4, PPT1, CIZ1, SREK1, DZIP3, YARS1, FAF2, FAM120A, CIAO1, SNW1, MRPS10, PJA2, RPS12, RTCB, NOL12, CDC45, UBE2N, SCAF11, MRPS31, TARDBP, UBE2V2, ACP1, RBM38, EXOSC7, ANXA11, PDCD6IP, RPL13, SRSF1, DHX16, DDX46, PTBP3, PTK7, CCDC124, C11orf68, UQCRQ, EEF2, SURF4, RPL13A, PNPLA8, MAX, TUT7, RABL3, CHD2, RTTN, TASOR2, PRDX4, CLIC1, PPA1, MALSU1, POR, CELF1, EIF5A, XPO5, BSG, FAM133B, C2orf15, DYNLT1, CHCHD4, EIF4A1, AZGP1, BOP1, RPS3, MRPS21, BPNT2, TRAP1, MTHFD1, EIF3K, DIS3, BTN3A3, CNOT4, ESS2, XRN1, VIRMA, SRSF6, PGAM1, EIF1, POLK, EMC2, MTREX, PCBP2, NECTIN3, BCDIN3D, HNRNPH3, NOVA1, H2BC13, SF3B5, PWP1, THOP1, RPL22, DDX23, RPS3A, FUBP1, CDK13, SECISBP2L, RPL36, TRMT10C, NEMF, POGZ, EIF3E, IGF2BP2, ATP5MK, MSI2, PYM1, RPUSD3, SRP9, WDR5, DRG1, SNRPF, LMAN2, RCN2, ATP5MG, NGDN, UMPS, RPS26, SSRP1, ELAVL2, AKAP8L, IRS4, MRPL49, IFIT5, NEFL, AFG2B, CDC37, GNL2, BCLAF1, TBCA, WBP4, ZMAT5, RBM8A, FUS, PCBP3, TRA2B, RRP8, ERI3, H4C1, CAND1, ARCN1, ABLIM1, DLD, PRMT5, JUN, PTMA, MZT2B, NOP14, SCD, EIF3H, MRPL11, CIP2A, DIDO1, CSDE1, PRPF19, GNL3L, NEFM, GRWD1, LAS1L, LSM14A, SMU1, SRRM1, ANP32A, YBX2, BNC1, MAGOH, IKBIP, AKAP8, SUB1, FXR2, ATP6V1G2, MRPL4, DMD, CAPRIN1, RPL3, IFI16, NACA, RCC1L, ZNF385A, ZC3H13, CYCS, TUBB4B, NDUFS2, STRAP, CWC22, EIF3I, JCHAIN, PWP2, RPS25, S100A7, STMN2, RRP7A, CCDC12, NUDT21, MRPS14, COL18A1, RPL37, KHSRP, RPUSD4, CPSF3, TUBA1A, NKTR, CBX3, MARCKSL1, DUSP11, FIP1L1, PNPT1, RPL35, PRP4K, RPL7, TOP3B, RPL32, EXOSC8, SRPK2, H3C1, PSMD11, NAA10, LARP1, PDHA1, MRPL40, RAE1, EIF4H, TPI1, H2AC6, MCM2, LIN28B, ZRANB2, TFB2M, RPL27, RPL15, SMNDC1, BAG4, SOD1, YWHAZ, ALDOA, YTHDF3, LUC7L2, PPIL1, MRPS25, ARL6IP5, ATP5F1A, MRPS18A, LYAR, PTBP2, RNF113A, ADCK2, PSMA4, FYTTD1, EIF3G, POP1, MRPL58, ZFC3H1, EEF1B2, MST1R, CHEK1, RUVBL1, RPS15A, TRMT2A, MRPL38, DARS1, ATP5PF, WDR1, URB2, MAGOHB, NOL10, MRM3, MRPL13, PSMB4, YTHDF2, MRPL46, NUDT16L1, EIF3F, ILF2, EMC1, CTSA, DAP3, DNAJC16, PCDH20, TSPAN10, SAP30BP, HDDC2, ATP12A, MRPL37, SLC25A24, MRPL1, AAAS, RPL21, PABPC1, EIF4A3, RPL29, BAP1, RSF1, RHEB, DUS3L, POTEE, NR5A1, PSMB3, ENO1, RPL11, CHP1, TP53, HCFC1, MAPRE1, KNL1, AGO2, TFAM, ZNF646, DCTN1, RBM34, MRPS15, CA2, SRP14, GEMIN6, EDC4, REXO4, CYB5R3, NAF1, SF3A3, BZW2, MACROH2A2, DDX6, ECHS1, PPP1R10, TMED10, CSTA, QKI, ARG1, SART1, FASTKD2, RPL37A, MYL6B, SLC25A5, ANXA7, SUGP1, MATR3, TUT4, TMEM109, SEC61G, WASL, ATP1A1, HNRNPDL, PPIAL4A, PSMC4, NAA15, RBMS2, ATP6V1B2, CAPZA1, POLDIP3, VDAC2, NDUFAF2, CCDC9, MCM6, SLC25A6, VAPA, KPNA4, ASS1, PLS3, CWC15, LLPH, PSMA3, HABP4, NDUFAB1, MRPL2, HAT1, RPA3, RNPS1, BUD31, ALYREF, PPIL4, DNAJB11, ACTB, PDCD5, HMGN2, SNRPA1, HSPA5, SRSF12, NPM3, DHX36, CACYBP, HMGB2, DDX20, MRPS5, PRKAR2A, F10, GPI, HSP90AA1, MRPL52, LSM12, IGF2BP1, NUP188, ANKRD17, NAP1L4, CFL1, PRMT1, ELOC, SUGP2, ZCCHC8, PUM3, HOXB6, SLC1A5, RPS19BP1, XRCC6, HES7, EIF4B, RARS1, FASTKD4, MRPS35, PSMD2, ZC3H11A, PRPF6, ACTG1, RPS13, TXN, MRPL21, RSL24D1, WDR33, MRFAP1, ARF3, SNRPC, THEMIS, APOBEC3F, MAGED1, GTF2F1, EIF4ENIF1, YBX3, CPEB2, TALDO1, LMO2, BPIFB1, BTN3A2, RPL27A, RCC1, CDK18, DNAJC19, MRPL33, RPL26, PLOD1, ATP5ME, MRPL3, PRH1, CCDC74A, PHF5A, MRPS24, SRSF9, MRPL12, TUBB2A, VCP, FSAF1, PSMA7, YWHAH, RBM33, NCCRP1, OVOL3, MYL12B, MYH9, PPP2R1A, C19orf25, GRPEL1, SCAF8, ZCRB1, CCT8, PTBP1, PSAT1, SRP68, ZNF22, U2AF1, LSM1, HNRNPA1, MECOM, SCP2, RPL7L1, BCAS2, COPB2, PRDX6, DDX3Y, SGTA, RPF2, COPS3, ZNF326, UBA1, SKIC3, BUD23, OLA1, YTHDF1, MMGT1, NOL6, RPS4X, RBM28, FXR1, PPM1G, PSPC1, CSNK1E, MRM1, NME2, RPS24, PPIL3, METTL16, ARHGDIA, APOBEC3G, OVCA2, H2BC3, MRTO4, RACK1, CPVL, YWHAQ, EEF1A1, H1-2, ABCF2, STMN1, TOE1, PDCD11, RPL31, LAMB1, MRPS6, SAP18, FTH1, YTHDC1, DCD, MRPS34, IDH2, SERF2, AGO3, PDCD6, GSTO1, SENP3, MYL6, PCDHGA9, VCL, SERPINB3, SF3B3, MYH4, TBL3, NES, ACTL6A, RPA2, SRSF10, HNRNPCL2, OAT, PABPN1, RBM19, ELAC2, MEX3B, COX6C, RBBP6, GPC4, GAPDH, BRPF1, AHNAK, RPS15, MRPL47, DEK, LUC7L3, LDHA, PNP, TAGLN2, PRRC2B, CST4, SDC2, ASCC3, ACTG2, SPOUT1, CASP14, SMARCC1, HINT1, SYNCRIP, UBXN1, ZC3H14, LRRC47, U2AF2, PSMD10, SNRPE, AKAP12, EIF6, FUBP3, POU6F2, TSFM, YWHAG, MAGED2, IGBP1, HACD3, RSRC2, H2BC12, SURF6, PPP1CC, SF3B6, WDR75, CCT3, CKAP4, HELLS, ITPKC, FKBP4, PRPSAP1, DUSP14, LBR, PEG10, HSP90AB1, NOVA2, LMNA, CANX, NAA38, RPL6, EIF2AK2, PIN4, PRPF31, PFDN2, SMC4, HMGN5, DHX8, PHGDH, CISD2, EIF3J, ARHGEF1, EDF1, PPIH, MAP4, MRPS33, CCT6A, EIF2S2, PABPC1L2A, SPTLC1, IGF2BP3, CDC5L, PKM, SLC16A1, LENG8, PEF1, NDUFA9, CD81, SCAF4, PDS5B, RNMT, CSTF2, DDX4, FAM50A, RBBP7, CKB, DHCR24, RPN2, MCM7, RPS27, NUCKS1, KPNA1, QTRT1, NOL7, CMSS1, ZNF346, TAF10, STT3A, AHCY, MRPL48, SSB, CBLL1, SSR4, RAD23B, SNU13, RPS17, RBM23, CAVIN1, MRPL9, NUP43, MRPS22, CNBP, RBM14, SFXN1, RCL1, GSDMA, G3BP2, POF1B, SPCS2, DCXR, PDS5A, HNRNPH2, SPP2, USP9X, GGH, VMA21, JUP, TSLIG2, LTF, PSMC1, CALU, PINX1, EIF3C, SNRPD2, HSPA6, MARCKS, CSTF3, DNPH1, NDUFA2, SRPK3, ATP5PO, VDAC1, IMP4, TRPM3, CTSC, PCBP4, TSNAX, DDX18, DDX56, MDGA1, PAFAH1B2, MBD3, DSC1, SERPINH1, RBM17, RALYL, PATL1, PARK7, TMCO1, CHCHD3, HNRNPC, SRP54, HMGA1, PSMD4, SLC25A11, SFXN3, SPAG16, HNRNPAB, SLK, PRPF4, APMAP, BUB3, KPNA2, RNASEH1, PPP6C, BAG2, SRRT, CCDC47, XAB2, HAL, COL2A1, TMEM43, PSMD9, ILF3, PSMA6, CCT7, ZNF281, ZMAT2, TEX10, MAT2A, ATP5MJ, HNRNPUL1, DDX54, GSPT2, RAMAC, ZC3H15, PIGR, SRSF8, PDIA6, AGL, PSME3, EIF4G3, MYT1L, MTERF1, MYEF2, INA, MRPS27, SNRPB, ATIC, UTP11, IGF2R, IPO5, GLA, SF3A2, CHCHD1, SFPQ, MCAT, XPO1, CHERP, MPG, ZCCHC24, RPS9, PSMB1, RPA1, CALML5, NXF1, HNRNPU, WDR12, DPY30, HSPA8, JPT1, PGD, HNRNPH1, CEBPZ, FANCD2, THOC3, CCDC73, SKP1, ADAP2, DSG1, MRPS16, C8orf82, AATF, SND1, UTP3, SF3B4, TNRC6A, RPS29, MRPL10, RPS16, LARP4B, BLMH, RPL19, PAM16, GANAB, RPL28, LTA4H, RPS10, BCAP31, TRMT1, NUP210, NUDT16, RPL24, AFDN, UTP6, PRKRA, PSMC2, MRPS7, STAU2, RPS5, KCNK1, ZNF622, PSMA2, DDX24, LARP1B, RBM47, AARS1, TUBG1, ESRP2, CAT, EXOSC2, COPB1, DHX34, YBX1, FARSA, SAFB, TUBA1B, TMSB4X, EMD, ACO2, CBX1, NDUFV1, TMPO, AGO1, RPL14, API5, ACSL3, FES, LRRC59, MCM3, ARMC6, GGCT, LDHB, GLO1, DAZAP1, SBSN, PFKM, ACTC1, UTP14A, DDX55, ANXA6, EIF5, MRPL43, NOM1, COX5A, ELOB, RBM25, HNRNPK, MLF2, ZCCHC3, SKIC2, THRAP3, H1-4, SRSF2, ANP32B, RPF1, C19orf47, ATP6V0C, RARS2, TRUB2, SRP72, ABCF1, NHP2, TRIM25, SYNGR2, MBNL3, NDUFA8, KRR1, RCN1, LSM8, P4HB, SUPV3L1, REPIN1, SF3A1, TDRD3, SRPRB, TFG, MRPL15, PPIB, SSR3, CPEB4, ATP5F1B, RP9, EXOSC4, PABPC3, RPL10, MSH6, PDLIM1, SEMA3B, TOMM22, TARS1, RNPC3, MRPL50, NDUFS8, LMNB1, RRS1, TUBB2B, MRPL30, PTRH1, SOD2, STAU1, PRPS2, HDAC1, IMP3, KARS1, APOBEC3B, MBNL2, RAB1B, PCNA, KRI1, NOP16, GRB2, RAB18, GPC3, PSMB5, BRIX1, EIF2S1, RPS19, TMED9, KCTD12, EEF1D, DDX27, DDB1, TCP1, LYZ, PSMB2, ALDH18A1, DUT, CYC1, SRSF5, CELF2, PSMA1, NOLC1, RPL38, TPR, MRPL34, PRPF3, MCM5, LARP4, OXNAD1, RPL30, AKAP1, CCT2, TEX12, ZFP36L2, RPS7, NDUFS6, XRCC5, ANXA5, ZSCAN2, NOC4L, NDUFA6, PDCD7, HNRNPLL, DDX41, FSCN1, CGN, NSUN5, DDX50, PRPH, TAF12, CCT5, CSTF1, LAGE3, GNL3, LARP7, CACTIN, HNRNPUL2, EMG1, RADX, TKT, TUBB6, ACOT7, RCOR2, EZR, DNAJA3, RPSA, ATP5F1C, CDK4, MRPS18B, ADAR, PFKL, MRPL28, SLIRP, PLRG1, TEFM, NSRP1, CLPB, TARBP2, FLACC1, SNAP29, ERP29, RPS14, ATP5F1D, HSD17B10, CAGE1, RBM3, RPL7A, TACO1, KHDRBS1, CHD4, KPNB1, PYCR2, TMA7, CPSF6, RRP1, CSTB, RUVBL2, CTNNB1, SART3, SEC63, RPL17, H1-3, SET, SDF2L1, PRPF38A, HNRNPCL1, TAB3, NDUFB4, PSMC3, MRPL22, PCMT1, G3BP1, B2M, EIF4A2, WDR74, EIF2S3, DDOST, CHCHD2, PDIA4, HSPD1, SACM1L, POLR2F, MFAP1, LIN7C, RANBP1, NCBP1, ESF1, LSM6, NRXN3, MSI1, ATP2A2, MRPL17, LGALS7, RPS28, RDH11, PYCR1, MIF, POP7, GADD45GIP1, NTPCR, RPL12, EXOSC3, CLK3, RBM5, EIF2B4, PDIA3, NUP42, SDE2, SNRPA, HPRT1, CAMKV, WARS1, NPM1, HIP1R, GOT2, TOMM20, SRSF3, RTN4, RBFOX2, COL1A1, NOC3L, PSMD14, RPL4, LAP3, FLNB, PSTPIP2, TRIM56, S100A9, PPAN, CFAP20, GSPT1, ENY2, COA3, CHRAC1, ISY1, DYNLRB1, RBM10, MGARP, HNRNPD, RPLP0, ABCE1, HARS2, H2BC15, RBM4, RBPMS, NUFIP2, TUBGCP2, MRPS11, MRPL27, CCDC74B, CCAR2, CTTN, CSE1L, ATAD3A, RRP36, SEC61A1, TRA2A, MRPS17, RPS2, DNAJB6, RPS8, SS18L1, DHX35, RAB7A, ATP5PB, MTDH, COPG1, GDI2, POLE3, ECT2L, PGAM5, RBM6, SHMT2, ATP6V1D, SMOC2, USP36, ADARB1, ZNF385B, DDX52, CETN2, ZCCHC17, H2BC26, UTP15, PRDX3, MDH1, MBNL1, TSN, RAN, ATP13A2, MRPL24, NUP85, ZNF768, LENG1, NDUFV3, OCIAD1, DKC1, CD2BP2, NONO, PRCC, LSM3, UBL4A, THUMPD1, NUCLEOLIN, NUDC, GTPBP4, EFTUD2, TSLIG3A, RING1, HNRNPR, CDSN, UQCRFS1, PGRMC1, PUF60, NKRF, PABPN1L, EIF4E2, VIM, ACTA1, PFKP, CCDC86, RPL26L1, PSMD7, RBM7, P4HA1, RBM22, ZC3HAV1, TECR, DHX30, YARS2, DNTTIP2, RTN3, YWHAB, STRBP, TNPO1, HSPA9, RPP25L, EFHD1, DHX38, RPL36A, TRNAU1AP, CDKN2A, DTD1, LAMTOR4, LMNB2, LPCAT1, RBM45, SAMD4B, ZNF638, MRPS30, BYSL, ANXA2, VPS26A, RO60, RRP9, ZG16B, ZC3H7B, U2AF1L4, USP32, PSMA5, MRPS18C, CCDC137, NKAP, CTCF, EIF3M, SRFBP1, HSPE1, FTSJ3, NOP53, BTF3L4, CPEB1, SRSF4, SARNP, SDC1, CDC40, DYNLL1, RPLP2, SMARCC2, MRPS28, STOML2, MACROH2A1, NGRN, ARF4, LRPPRC, NDUFS3, NISCH, ALKBH5, PHB2, UBL5, NSA2, RBMXL2, LSM7, DHX29, DDX47, CDK11B, CHTOP, RALY, PGK1, CS, GSTM2, SUV39H1, GMPS, LAMP1, GEMIN4, RHOA, UTP18, TMX1, BOLA2, FABP5, ABT1, RBM4B, NCBP2, FKBP1A, DDX31, HSD17B12, EIF2D, AKAP17A, RPL22L1, UQCRB, TUBB3, EIF3D, RNF2, RAB10, TIMM23, PNO1, C1orf35, MTHFD2, PURG, TCEA1, MAP1S, RPL18, DDX5, APOBEC3C, UQCRC2, AP1B1, RBM15B, FARSB, CPSF4, TBL2, NME1, PRR3, MRPL18, NOL9, SSBP1, KRT18, NVL, GTPBP1, SFN, FASTKD5, MRPL14, LCN1, DBI, GPC1, DDX21, DGAT2L6, PPHLN1, MRPL44, LSM4, DDX39A, MANF, ATP1B3, LRRC45, DIMT1, SNRNP40, COX5B, H1-10, ZMPSTE24, ALG13, H1-0, DDX3X, HSPB1, PHB1, CPSF7, SLTM, PPIA, KPNA3, SCAMP3, S100A8, ZNHIT3, NDUFA7, GNB1, C9orf43, HP1BP3, TIMM13, PES1, EIF5B, RPL39, ACTR2, SMARCA5, SLC25A3, RSL1D1, RAC1, H2AZ1, NDUFA5, SNRPD1, COL1A2, PTCD1, FASTK, EFHD2, SRM, NIP7, TRIM28, MTPAP, SRPK1, SS18, RPS11, MYO7A, GEMIN7, SDHA, COXFA4, MYL3, H2AC18, AIMP1, MRPL42, RPL23A, MRPL20, TSR1, WDR83, EIF1B, CKMT1A, MRPS9, ZC3H8, MYBBP1A, FBL, HIGD1A, ACTN4, ATP6V1F, SMARCE1, PELO, MCM4, TUFM, HBB, SYMPK, PPIG, ERAL1, PKP1, ACTA2, PDAP1, FAR1, ZNFX1, RPL35A, MTA2, WTAP, RPL9, PSMC6, ESRP1, RBM39, SFMBT1, TGM1, CLUH, ELAVL4, ZNF207, WBP11, RBM42, PURA, RPL8, COX4I1, APRT, MRPL19, ERH, CD1E, CIRBP, SYPL1, GPATCH4, RAB5C, TIMM8B, ELAVL3, TGM3, FN1, NDUFB10, APEX1, SEC61B, PCBP1, ROCK2, EIF4E, ARPC3, MRPL54, SNRPD3, SNRPB2, TPD52L2, ZNF800, WDR36, TNPO3, RRP12, IMPDH2, DDX39B, LACRT, PLXNB2, RPS27A, TPM3, GIGYF2, ARL1, MRPS12, PUM2, SCGB1D1, ARGLU1, POLR2C, RHOT2, RPS18, YWHAE, EIF1AX
Column: 41467_2024_52765_MOESM8_ESM.xlsx-Supplementary_Data_5d-Name

Genes (1511): SUGP1, ZMAT5, AP3B1, ASCC3, DHX40, PTPN11, RADX, RBM4, U2SURP, LARP4, CWC22, CYB5R3, GTF2F1, KIF2C, HSPBP1, TUBGCP3, BUD23, VPS4A, FTH1, LRRC40, TCP1, ABCF1, TSN, MTRFR, CLASRP, TBL2, HSPD1, HYOU1, IFRD1, ATP2A2, DDX20, SSBP1, MRPS5, PRKAR2A, LSM4, METTL17, NUP88, AKAP13, MBNL1, MYL6, NUP35, PFN2, SREK1, ZCCHC24, RPRD2, ARL6IP4, ARGLU1, LIG3, YTHDC1, DAXX, RBM15B, DHX8, STRBP, ITCH, HDGFL2, PUM3, SNTB2, NUP188, POP1, FUS, SMNDC1, ZNF598, ARHGDIA, CELF2, HCFC1, RBM7, DCTN1, RPS11, ABCE1, UTP25, TXNRD1, ASCC2, LARS1, TRIM56, RAMAC, NAP1L1, ADSS2, CHERP, RBM4B, RPS19, SLX9, XPOT, TRMT1L, NGRN, SPECC1, PATL1, AATF, RYBP, CDK11B, TARS1, RPS27L, PDE12, FTSJ3, DHX16, OXA1L, RPS6KA3, HSPH1, LASP1, RBM38, CBX5, HBS1L, RBM5, INTS3, RRP36, RPS9, ANKHD1, ARHGEF2, RBM15, UBA52, POP7, PSMD7, RBM39, SLC25A3, PSMD3, ADNP, HNRNPD, SPTBN2, EDC4, FRG1, RRP9, SF3A3, AGL, GTPBP1, PRRC2B, RPL13, KATNA1, AKAP17A, CNBP, RRS1, MRPL28, IPO5, GPATCH4, DDX6, NOP53, RPL14, RARS1, LYAR, PPA1, RPS3, TUT4, MRPL14, FAM50A, MRE11, CDC40, IARS1, TRIM33, RBM3, CARS1, PGAM1, ILF3, RBM14, EIF4A1, BCCIP, RBM41, EIF1, CC2D1A, WBP11, RRP15, CELF1, SBDS, RPS4X, ACTN4, DDX50, SNW1, RRM1, PM20D2, SRSF10, EIF3H, STRAP, EWSR1, ARHGAP17, PAFAH1B3, LMNB2, SRP14, ATXN10, ARPP19, MBNL2, PRKRA, GTF2B, CCNB1, MAPK1, RPS21, WASF2, MRPL13, LUC7L3, PTGFRN, DDX3X, CPSF6, RPL26L1, RACGAP1, RPS19BP1, PDLIM7, ATP13A1, RPS13, HNRNPK, SNRPB, BYSL, IMPDH2, SRP9, ADARB1, PSMB1, PPRC1, UQCRC2, AMPD2, IRF2BP1, MRPL51, FAR1, HDLBP, MRPS30, BZW1, MRPS27, PSMB5, LONP1, ANKLE2, XAB2, HNRNPUL2, MSH6, ANXA6, MAP4, NIP7, TUBB4B, NOA1, SUB1, THOP1, ZMYM2, PPFIA1, RPAP2, MCM3, NOP16, PTBP1, MRPS16, BTF3, RRP7A, CSTF2T, PGD, PDIA3, TRMT6, NOM1, ZCRB1, RALY, CS, MRPL23, BRD3, PPP2R1A, TBCD, SECISBP2L, ACTN1, CRKL, CCNK, JUP, SUN1, PRMT3, DFFA, DDX31, SF3B4, HNRNPF, EMC1, PDLIM5, MIF, ATP5F1B, DRG1, PDAP1, RPL7, IK, ZC3HAV1L, SRFBP1, CUL4B, PRPF3, PPIA, UNC45A, NKAP, STXBP4, ALYREF, UTP14A, EEF1D, LARP1, SECISBP2, SRPK2, MAK16, SRSF11, DAP, RPL13A, AKAP8L, RPL12, C12orf43, IGF2BP3, KATNB1, ISY1, MRM3, SRSF7, HSD17B12, RPL29, QTRT1, ISG20L2, ACP1, AKAP8, SAR1A, PREB, SCARB2, NONO, COIL, RAB1A, TCF20, FANCD2, PEF1, ETF1, ATIC, VIRMA, SARNP, BUB1, RPL8, PLS3, TDRD3, CHAMP1, PPP1CA, GDI2, DCP1A, EDF1, ARHGEF12, BAX, MTREX, SKIC2, RBM34, KPNA6, ERH, METTL3, SCAMP3, PAK4, SGTA, MRPS21, SLK, EIF2S2, SRSF4, AHCY, RSL1D1, YBX1, STAG2, RAN, PML, FARSB, SEC61A1, PAF1, CORO7, FANCI, MAGEB2, RPL22, SRSF12, SRRM1, RPS17, ALDH9A1, PRC1, DCAF1, EEA1, RTF1, ALDH18A1, ILF2, USP9X, YTHDF1, ODF2, MRPL42, AMOTL1, CORO1C, TUBA1C, CAPRIN1, HADH, ANP32A, VTA1, DBNL, RBPMS2, FASTKD4, CNN3, HK2, TRMT61A, RRP8, PCM1, RPS12, PTBP3, KDM3B, ITGB1, KARS1, PPAT, KHSRP, NUDT21, NTPCR, MRPS26, RPS15, MRPL9, EIF4A2, RPL23, EHMT1, SAFB, SF3B3, LLPH, WDR75, DIDO1, ENAH, DDX18, DDX52, MAP4K4, UBE2L3, RPA1, UTP6, ESF1, EEF1G, PKP3, EEF1A1, RIOK1, TUBB2A, CCT8, FEN1, CDC37, USP5, GPHN, MRPL38, PURB, MRPL48, LTA4H, RPS24, UBA1, SARS2, RRM2, NAA40, RBM12, TRIR, MRPS18A, SF3A1, U2AF1, TRUB2, TACO1, RNPS1, DAP3, EIF2B4, EEF2, EIF1AX, PA2G4, NCAPG2, GAPDH, PAK2, SNRPA1, TARBP1, TRA2B, NOB1, PALS1, CCDC124, NOL9, PRMT1, NUP160, XRCC6, MPRIP, AP2B1, CWC25, SLC4A1AP, ADSL, OTUB1, CEP250, DIMT1, ANP32B, PTPN23, PPME1, DPYSL2, EIF2S3, SUGP2, BRIX1, CAST, MACROH2A1, CTNNA1, XPO7, GPC4, SUMO3, TCAF1, DARS1, RPL7A, WDR33, RPL27A, RPL34, NOP10, RPL22L1, AARS1, ZCCHC9, AKAP12, SCAF8, MAP1S, YWHAZ, SCAF11, MFAP1, ARK2N, NEMF, FAM120A, MARCKSL1, RBMX, TASOR2, FUBP3, RAI14, LTV1, MRPL27, TRMT2A, CSTF3, RAB1B, SLIRP, ACSL3, PRKAA1, AGO2, TPP2, RPS26, SH3GL1, BCAP31, CDK12, URB2, CIRBP, RBMS2, TUT7, NEFL, PTK7, ANP32E, RP9, CLPTM1L, SNRNP27, G3BP2, NUP85, GSPT1, RPL35A, LSM8, SIPA1L3, GTF3C3, CACTIN, TRIM26, TXN, PDCD6IP, HAT1, RPUSD3, METAP2, TRA2A, HEATR3, SRSF1, RPL32, DDX56, DDX41, CCDC86, MRPL4, PNPT1, WDR6, CCT6A, TXNDC5, ZNF207, SSRP1, NOL7, MAPRE1, HPRT1, RPSA, GOT2, SMN1, HNRNPUL1, STT3A, RPL9, RPL37A, DNAJC2, WDR70, XRN1, NDC1, FARSA, XRN2, PUM2, NSRP1, ZC3H14, NUCLEOLIN, PYGB, H1-10, ZC3H18, MRPL57, GTPBP4, ZNF622, GRIPAP1, XPO1, DHX30, YWHAE, GTF3C2, SYNCRIP, EMG1, PFN1, PES1, API5, LIN28B, IPO8, CFL1, BOLA2, RAB2A, SCAF4, RUVBL2, PRPF31, RANGAP1, SRM, DDX49, TARDBP, KPNB1, CTIF, ABCF2, POLR3G, MRPS2, NKTR, KIF20A, STIP1, HAUS6, RPLP2, NMD3, NXF1, GNL3, CDK4, PUS1, FUBP1, ALKBH5, MYADM, GART, ZMYM3, NOVA2, PPAN, SURF6, PPP5C, HECTD3, MRTO4, COPB2, MRPS7, ETFA, AIMP2, RFC1, FBXO5, MRPS11, ZNF687, CHD4, LUZP1, SRSF5, LIMD1, RB1CC1, ASNS, SPATS2L, BRD4, TWF2, RCL1, CLIC1, FKBP3, PLK1, HNRNPLL, ANKFY1, GLRX3, CCT5, PSMA7, TMED10, HMGB1, MRPL49, RSRC2, HARS1, RNMT, CCT4, CEP63, RAB10, VCL, FAM120B, BAG6, RBM19, ALDH16A1, PDIA4, RNGTT, RPS8, CSTF2, PRPF38A, CKAP2, POLE3, HACD3, ZCCHC7, SRSF2, ZC3H13, YARS2, LBR, DDX27, CIT, PSMD9, TAOK3, APEH, DDX42, WDR18, LAS1L, PUM1, IMP4, SEC23IP, PTCD1, SEC24C, CDKN2AIP, CDK5, ABCF3, CMTR1, USP10, KCTD12, OLA1, H4C1, MRPL10, VAPB, NGDN, SRP68, PARN, PCBP2, TARBP2, MAGED2, GRB2, PSPC1, CSNK1A1, NEFM, SART3, PCBP3, RBBP4, LDHB, FASTKD2, VIM, MAGED1, CBL, EIF2D, EZR, CARM1, SF3B6, AFF4, SURF2, OAT, RPS10, FBL, RBM25, EIF2AK2, MTG1, MRPL19, RBPMS, YTHDF2, MTG2, IMP3, PABPC1, SET, SPCS2, CDV3, CSRP2, GLMN, MAP1B, UTP18, RPRD1A, CDC73, NKRF, TP53, PNO1, FNDC3A, TAGLN2, NISCH, SCYL1, REXO4, SNRPB2, STAT1, TRIM28, SRSF6, LRRFIP1, CCDC137, THADA, TTF1, GPI, CBX3, DRG2, NOC4L, ELAC2, MRPS35, MCM2, GIGYF2, MPG, SENP3, ELL, RNPEP, SACM1L, SQSTM1, SUPT5H, SEC62, RPF1, EIF3L, MRPS31, IRF2BP2, RBFOX2, AAAS, EXOSC2, AKAP1, CCDC9, DDX28, POGZ, FXR1, RIOK3, CHLSN, NCKIPSD, SRP72, PPM1G, SRPRB, C8orf33, MED12, LRRC59, ERAL1, SEMG1, P4HB, SF1, MED15, RSF1, FSAF1, EIF4G3, TCEA1, DDX55, NPM3, WDHD1, APC, GFPT1, MTDH, PPP2R1B, RAB7A, RCN2, DDX39A, TCOF1, NHP2, CYFIP1, FSCN1, SLC3A2, TBL3, CPEB4, PPIL4, THUMPD3, TKT, ZCCHC8, KPNA1, BRAT1, MRPL22, DDX46, SRSF3, SPOUT1, DPYSL3, BTF3L4, PIBF1, POLR1F, GMPS, HELLS, ARCN1, CA2, CKB, RCC1, ELAVL2, UBE2M, SAP18, KIF4A, UQCRC1, MTERF4, NOC3L, CSK, TRMT1, SPICE1, EIF5B, NOL6, TRAP1, MCM6, PSMD2, MMS19, YWHAB, SLTM, RPS14, DDX54, THRAP3, TSNAX, MRPL24, SNRPD3, ANXA2, EBNA1BP2, NUP107, MARCKS, PKN2, RBM6, HNRNPC, CCT7, NOP58, MRPL43, DDX5, MSI1, MRPS24, ZMYM4, TFB1M, UTP4, SLC6A15, LRPPRC, EIF5, RBM10, WDR91, IMMT, CDC6, MTPAP, TFRC, FKBP8, ZNF768, KHDRBS3, RANBP1, MRPL21, DNAJA1, CIP2A, VAPA, VCP, ALDH7A1, NAA10, KPNA2, CTCF, CEP85, ACO2, HSPA4, HNRNPAB, NUDC, DBR1, NUSAP1, RPL10, TMEM214, EIF3G, CCT3, KIF23, POLD1, STAU1, TUBB, RPL15, CPSF1, PINX1, PDS5A, AP2A1, PARK7, RPL35, EDC3, NCBP1, TM9SF2, RRP12, PEG10, MRPL44, SNAPC4, SMAP1, CSTF1, RACK1, FIP1L1, ANKRD17, FKBP4, CCT2, OCRL, EFTUD2, ZC3H15, BOP1, RPL10A, DDX39B, ARFGAP3, DAZAP1, RPL28, ATP5F1A, SLC16A1, RBBP6, MRPS9, G6PD, PIK3R4, PSMC2, ANXA7, LRRC47, RIOK2, GLO1, RPL4, MRPL1, TPI1, DNAJC8, KPNA3, CHD2, PWP2, SSB, SNRNP70, FHOD1, SRP19, DSG1, GGH, RBM8A, PTCD3, MRPL2, PSMC1, MTA2, ABCC4, EIF4ENIF1, POLDIP3, NOSIP, CEP55, NUP133, PLIN3, BUB3, TNPO3, PPP1CB, RPL6, SKIC3, CFDP1, LEMD3, MED16, EIF6, HNRNPDL, DUT, NVL, SEC22B, BZW2, HSPA5, NASP, HSPA9, PTRH2, SAMD4B, HABP4, TMEM106B, DHX38, NAA25, SBF1, CLASP2, VPS35, EIF1AD, HNRNPH2, LSM14A, TNPO1, UACA, DUSP11, IGF2BP1, NARS1, KIF14, BRD2, USO1, YARS1, RPS15A, VARS1, KHDRBS1, HADHA, TIMM44, RPL19, RPN2, RAB21, MRPL16, MALSU1, TELO2, HSP90AA1, ZC3H8, PPM1B, APOBEC3F, RPL18A, MCC, CWF19L2, SEC31A, RPL23A, WDR1, DSC1, CCDC14, RAB14, LMNB1, ZC3H7A, TRNAU1AP, NCAPH, MCM5, SRP54, COPB1, SND1, MRPL17, CIZ1, SNRNP40, C1orf35, HNRNPU, UBA6, SFPQ, EIF2A, CCDC77, RPL26, CPSF3, NSA2, RBM42, UHRF1, SLFN11, DDX24, TTK, POP4, ZNF106, MCM7, KDM5C, LSG1, ZC3H7B, RPUSD4, PYM1, HNRNPA0, U2AF2, MRPL41, RPL36, MYH9, DDX47, NMT1, SYMPK, KIF2A, RPL31, SETD1A, PPP1R10, GTSE1, BOD1L1, SRRT, PRMT5, NUFIP2, EXOSC10, EIF3E, DGCR8, TCF25, NUP42, NSF, MANF, DNTTIP2, TTLL12, GAR1, CALD1, RBM33, MRPL37, LARP7, NUP210, PHF8, NELFE, CACYBP, PPHLN1, FRA10AC1, RUVBL1, SLBP, MATR3, PCBP1, PHF14, AGO1, ELP1, PUF60, CAB39, AIMP1, DDB1, PHF5A, TAF15, GTF3C4, CPSF4, MRPS23, GATAD2B, GEMIN4, ROCK2, TFAM, NAP1L4, PHGDH, MRPL47, PDCD4, PQBP1, NUDT16L1, PRPF4, RMP64, SPECC1L, NPM1, PPIE, RABGAP1, MCAT, DUS3L, PDLIM1, TEX10, EIF3I, MOV10, DVL2, MRPS34, HDGF, WDR43, TRMT61B, SNRPA, ZNF593, ELAVL1, RPAP1, FLNB, MYEF2, TOE1, MAT2A, IARS2, ATR, CFAP97, PCNA, PURA, ELOA, GNL1, FLII, ZCCHC3, POLRMT, RBM28, RPP25L, NOP14, DCTPP1, UTP23, RBMX2, SEC61B, SMC4, RBM47, RPL21, DEK, HSD17B4, ZNF326, RPS7, PITHD1, RPL7L1, HEXIM1, XRCC5, ARHGEF1, POLE, GSR, PODXL2, PITRM1, TBC1D4, ADI1, ACAT1, EIF4B, QKI, RIOX2, IGF2BP2, C18orf21, PIN1, USP36, SRSF9, PGRMC1, RTCB, LLGL1, ANK3, RBM22, CCAR2, RPS27, VDAC1, EIF3D, ATG9A, CYFIP2, CTTN, TJP2, H1-4, PDCD2L, KIZ, SFSWAP, KRR1, ZRANB2, VDAC2, FYTTD1, ZFP36L2, CSTB, SMARCC1, AHNAK, PPIG, APEX1, IDE, RRP1, MRPS25, MTHFD1, DDX1, NOL10, HGH1, RPL30, RDX, RPS18, IFIT5, AP1B1, ESYT1, DPP3, RPLP0, NCBP3, RBFA, PDCD11, LUC7L2, HNRNPH3, HSPA8, YWHAQ, MRPS33, HMGB2, GOLGA2, YKT6, SEC23A, GFM1, SNRPD2, MRPL15, GNL3L, CCDC59, HNRNPR, ZC3HAV1, CDC42BPA, DHX36, ERI1, MRPL3, RNF213, MEPCE, PAICS, SDHA, HSP90AB1, LMNA, MSN, UFL1, STAU2, AP2A2, HIRIP3, RPS6, BRD9, MKRN2, KNOP1, TRIP6, RNF20, HDGFL3, ZC3H10, ZNF638, JMJD6, DYNC1LI1, AHSA1, SLU7, SRPK1, XPO5, PRDX4, PARP1, TRIM24, SMU1, RANBP10, CSE1L, PKP2, PABPN1, TSR1, BAZ2A, DDX23, LMAN2, SETDB1, PCMT1, GNL2, LCP1, PPP1CC, UTP3, EIF4A3, HDAC1, INCENP, HAUS5, GRWD1, TRIP13, NFX1, TUFM, NEK9, SPART, PKM, CTR9, CPSF7, LUC7L, PGK1, ITPR3, AASDHPPT, CEBPZ, NDUFS1, SEC23B, ABT1, MSH2, RPS28, METTL16, DLAT, PRDX2, SPATS2, CLUH, SART1, SEC63, ADD1, ATAD3B, MDH2, AP3M1, PARD3, TLE3, PABPC4, PI4KA, MRPS28, NIFK, FHL1, MRPS18C, SEH1L, DDX17, RPS5, TPR, TBC1D15, TMTC3, SMARCA5, RPL3, ZW10, PRPF6, PLRG1, SCAPER, LZTS2, RPS2, NUP50, CHORDC1, KRI1, EIF5A, SF3A2, GUF1, MCM4, LDHA, EIF4H, CAP1, MEX3B, TRIM25, RPTOR, UTP15, H1-2, MYBBP1A, CHTOP, RPS25, RO60, CDK9, DDX21, PRDX1, DHX29, DNAJC7, PAK1IP1, TRUB1, TRMT10C, PRDX6, SCD, CANX, CNOT2, SRPRA, PTBP2, RNF40, DBN1, GTF2I, PHF6, CPSF2, CPNE3, GYS1, RPL18, ZC3H11A, PRPF19, ZNF346, CDC5L, YTHDF3, G3BP1, TSLIG3A, UTP11, LSM2, VDAC3, HNRNPA1, RPL24, GTPBP8, PPP2R2A, CKAP4, DENR, TMPO, TSLIG3B, PNN, RNH1, CLINT1, TXLNA, RBMS1, ZFC3H1, SUMO2, ZMPSTE24, MRPL20, KIFBP, ANKZF1, PRP4K, PDIA6, ENO1, PFAS, DIS3, RPP30, RPL38, ZCCHC17, RBBP7, MSI2, CSDE1, MRPL11, EPB41L2, PIN4, SNU13, AFDN, TRIM27, ALDOA, BRPF1, SCRIB, SERBP1, SMC1A, ZYX, TMA16, DYNLL1, WDR36, HMGN5, DVL3, ANXA11, YBX3, ABCB7, FXR2, MRPS15, RBM45, USP7, RPF2, ATP1A1, LARP4B, SSR1, THUMPD1, RPS3A, UBA2, HNRNPH1, DKC1, PHF3, NOLC1, CDC42BPB, COPG1, NCOR1, RPL11, EIF2S1, RPS20, CAND1, MRPS14, RPL17, RPS16, RPL27, RUFY1, EIF3J, KIFC1, CYP51A1, SUPV3L1, ANXA1, ADAR, NSUN5, NAA15, BCLAF1
Column: 41467_2024_52765_MOESM8_ESM.xlsx-Supplementary_Data_5e-Name

Paper: PMC11438895 (part 2 of 2)
